Paper: PMC12824169 (part 2 of 4)
Source: Rummagene, which extracts columns of genes from supplementary tables. Genes are given as human symbols even where the study used another organism, and not in the table's order.

Column: 41598_2025_32503_MOESM1_ESM.xlsx-upregulated_genes-Unnamed_1
Genes (2140): AAGAB, AAK1, AAMP, AARS1, ABCA5, ABCC1, ABCD4, ABCE1, ABCF2, ABCG2, ABHD17C, ABITRAM, ABL1, ACADVL, ACAT1, ACOT9, ACSL1, ACTG1, ACTN1, ACTR1B, ACTR3, ACTR5, ADAM10, ADAM17, ADAM9, ADAR, ADGRG1, ADGRG6, ADM2, ADO, ADORA2B, ADSL, AFF1, AGA, AGFG1, AGK, AGO2, AGR2, AGTPBP1, AHCY, AIDA, AIFM2, AIG1, AIMP1, AIMP2, AK2, AKAP12, AKAP17A, AKIRIN1, AKNA, AKR1B1, AKR1B10, AKR1C1, AKR1C2, AKT1, ALDH1L2, ALDH2, ALDH6A1, ALG13, ALG14, ALG2, ALG5, ALKBH1, AMFR, AMN1, AMZ2, ANAPC13, ANKRD27, ANKRD40, ANKRD42, ANP32B, ANP32E, ANTXR2, ANXA3, ANXA5, ANXA6, ANXA7, AOX1, AP1AR, AP3D1, AP3S1, APEX1, API5, AQP3, ARCN1, ARF1, ARF4, ARF6, ARFGAP3, ARFGEF2, ARFGEF3, ARG2, ARHGAP39, ARHGAP40, ARHGAP9, ARHGEF1, ARHGEF2, ARID3A, ARIH1, ARK2N, ARL1, ARL16, ARL2BP, ARL5B, ARL8A, ARMC10, ARMC8, ARMCX3, ARPC1A, ARPC1B, ARPC3, ARPP19, ARRDC4, ARSB, ASAH2B, ASAP2, ASCC2, ASF1A, ASNS, ASNSD1, ASPH, ATAD1, ATF3, ATF6, ATG101, ATG13, ATG16L1, ATG3, ATL2, ATMIN, ATN1, ATOSB, ATP11B, ATP2A2, ATP5F1A, ATP5F1B, ATP5F1C, ATP5F1D, ATP5MK, ATP5PD, ATP6V0A2, ATP6V0B, ATP6V0D2, ATP6V1G1, ATP6V1H, ATP8B2, ATRN, ATXN1, AZI2, AZIN1, B4GALT1, B4GALT2, B4GALT3, B4GALT4, BAG2, BAG3, BAG6, BAIAP2L1, BAZ1A, BBS12, BBS7, BBX, BCAS2, BCAT1, BCDIN3D, BCL10, BCL11A, BCL2L13, BCL2L2, BCL7B, BECN1, BEND7, BEST1, BET1, BHLHE40, BICRA, BKGD, BLOC1S4, BLOC1S6, BMI1, BOD1, BOLA3, BORA, BPGM, BPIFB2, BPNT1, BPNT2, BRF2, BRIX1, BROX, BRPF3, BSG, BTBD1, BTF3, BTF3L4, BTG3, BUD23, BZW2, C11orf58, C12orf57, C12orf75, C15orf61, C17orf100, C17orf67, C17orf75, C1D, C1QBP, C1orf122, C1orf174, C1orf198, C1orf226, C1orf53, C2, C2CD2L, C2CD5, C2orf76, C4BPA, C5orf24, C6orf132, C6orf62, C9orf78, CA9, CAB39, CACNA2D4, CALCOCO2, CALM2, CALR, CAMK2N1, CAMSAP2, CAMTA1, CAMTA2, CANX, CAPG, CAPN5, CAPZA2, CAPZB, CARNMT1, CASK, CASP4, CASP8, CASP9, CBLL1, CBX6, CBX8, CC2D1B, CCAR2, CCDC163, CCDC174, CCDC43, CCDC50, CCDC59, CCDC90B, CCDC91, CCDC92, CCL20, CCN1, CCNB1IP1, CCNC, CCNDBP1, CCNG1, CCNG2, CCNH, CCNI, CCNJ, CCNO, CCNY, CCNYL1, CCPG1, CCT2, CCT4, CCT8, CCZ1, CCZ1B, CD164, CD55, CD58, CDC123, CDC23, CDC37, CDC42, CDC42BPA, CDC42SE1, CDC42SE2, CDH1, CDK17, CDK2AP2, CDK5RAP3, CDK7, CDK8, CDKN2A, CDKN2B, CDON, CDR2, CDV3, CEBPB, CEBPG, CEMIP2, CEP170B, CEP20, CERS2, CERS6, CFAP20, CFAP298, CFAP36, CFAP68, CFL1, CFL2, CGGBP1, CHCHD10, CHCHD2, CHCHD3, CHIC2, CHM, CHMP1B, CHMP4C, CHMP5, CHMP7, CHPT1, CHRAC1, CHST14, CHSY1, CHUK, CIAO2B, CIPC, CISD1, CISD2, CKAP4, CKMT2, CKS1B, CKS2, CLCF1, CLCN2, CLCN3, CLDN1, CLDND1, CLGN, CLIC1, CLIC4, CLINT1, CLK3, CLNS1A, CLPP, CLPTM1L, CMAS, CMPK1, CMSS1, CMTM4, CMTM8, CMTR2, CNDP2, CNEP1R1, CNIH1, CNIH4, CNN2, CNOT12, COA1, COA4, COA6, COG3, COG5, COL16A1, COLGALT2, COMMD2, COPA, COPB1, COPE, COPG1, COPS2, COPS3, COPS5, COPS7A, COPS7B, COPS8, COQ10B, COQ5, COX18, COX6C, COX7A2L, CPE, CPEB3, CPEB4, CREB3, CREB5, CREG1, CRELD1, CRELD2, CRIPT, CRK, CRTC2, CRY1, CRYZ, CSDE1, CSF1, CSGALNACT2, CSNK1A1, CSNK1G3, CSNK2A1, CSNK2A2, CSNK2B, CSRNP2, CSRP1, CSTA, CSTB, CTBS, CTDSP2, CTF1, CTH, CTHRC1, CTIF, CTNNA1, CTSL, CXCL16, CYB561, CYB5A, CYB5D1, CYCS, CYLD, CYP20A1, CYP39A1, CYP4F11, CYSTM1, DAD1, DAGLA, DAP, DAP3, DAZAP1, DBN1, DCAF12, DCAF13, DCAF5, DCBLD2, DCLRE1A, DCPH1, DCTD, DCTN6, DCUN1D5, DDB1, DDIT3, DDOST, DDR2, DDX18, DDX19B, DDX21, DDX42, DDX49, DECR1, DEDD, DENND1A, DENND5A, DENR, DERA, DERL1, DERL2, DESI1, DESI2, DEXI, DFFB, DHODH, DHRS7, DHX16, DHX58, DIAPH2, DKC1, DLD, DLK2, DLX1, DLX2, DNAAF2, DNAAF4, DNAAF5, DNAAF9, DNAJA2, DNAJA3, DNAJB11, DNAJB9, DNAJC1, DNAJC10, DNAJC12, DNAJC14, DNAJC19, DNAJC22, DNAJC25, DNAJC3, DNAJC6, DNAJC7, DNAL1, DPAGT1, DPH3, DPM1, DPP9, DR1, DRAM2, DRC4, DRC8, DRC9, DSG2, DST, DSTN, DTD1, DTWD2, DUSP11, DUSP12, DUSP14, DUSP6, DUSP7, DVL3, DYM, DYNC2H1, DYNC2LI1, DYNLL1, DYNLT1, DYNLT3, DYRK4, DYSF, E2F4, E2F5, EAF1, EAF2, EBAG9, EBNA1BP2, ECD, ECPAS, EDEM1, EDEM2, EDEM3, EDF1, EEF1A1, EEF1B2, EEF1E1, EEF2, EFCAB14, EGR1, EGR4, EIF1, EIF1AD, EIF1B, EIF2A, EIF2AK3, EIF2B1, EIF2B2, EIF2D, EIF2S1, EIF2S2, EIF2S3, EIF3E, EIF3H, EIF3I, EIF3J, EIF3M, EIF4A3, EIF4B, EIF4EBP1, EIF4G2, EIF4G3, EIF4H, EIF5, EIF5A, EIF5A2, EIF5AL1, EIF6, EIPR1, ELAPOR2, ELAVL1, ELL, ELOA, ELOC, ELP4, EMC1, EMC2, EMC7, EMC9, EML2, EML4, ENOX2, ENSA, ENTR1, EOMES, EPHA2, EPHB4, EPOP, EPRS1, EPS8, ERAP1, ERCC1, EREG, ERLEC1, ERLIN1, ERN1, ERO1B, ERP44, ESD, ESF1, ESRRA, ESYT1, ETF1, ETFA, ETFDH, ETNK1, ETS2, ETV3, ETV5, EVA1A, EVI5L, EWSR1, EXD2, EXOSC1, EXOSC3, EXOSC5, EXOSC8, F2R, F2RL1, F7, FABP2, FADD, FADS3, FAF2, FAIM, FAM107B, FAM110B, FAM120AOS, FAM131A, FAM149B1, FAM174A, FAM177A1, FAM199X, FAM204A, FAM216A, FAM219A, FAM241A, FAM3C, FAM91A1, FASTKD3, FAU, FBH1, FBLIM1, FBRSL1, FBXL12, FBXL3, FBXL4, FBXO10, FBXO16, FBXO25, FBXO28, FBXO3, FBXO38, FBXO4, FBXO7, FBXO8, FBXW11, FCER1G, FCHO1, FDX1, FECH, FERRY3, FH, FICD, FILIP1L, FIP1L1, FIS1, FKBP11, FKBP14, FKBP2, FKBP4, FLII, FLNB, FLRT2, FLVCR2, FNDC3A, FNDC4, FOSL1, FOSL2, FOXA2, FOXJ1, FOXJ3, FOXK2, FRA10AC1, FRMD5, FRY, FTH1, FTSJ1, FUT1, FUT3, FXN, FYRD1, FYTTD1, GAB2, GABARAPL1, GABARAPL2, GABPA, GADD45A, GALK2, GAR1, GART, GBE1, GCC1, GCH1, GCKR, GCLC, GCLM, GCNT3, GDAP1, GDF15, GEMIN2, GET1, GFOD2, GFPT1, GHITM, GK, GLIPR1, GLIS3, GLRX, GLRX2, GLRX3, GLS, GLTP, GMDS, GMPPA, GMPR2, GNAS, GNB1, GNB2, GNE, GNG12, GNG5, GNPNAT1, GOLGA3, GOLGA7, GOLT1B, GON7, GORASP2, GOSR1, GOT1, GPC4, GPCPD1, GPD1, GPD1L, GPN3, GPR83, GPRC5A, GRAMD4, GRB10, GRB2, GRHL1, GRSF1, GSDME, GSKIP, GSR, GTF2A1, GTF2A2, GTF2E2, GTF2H1, GTF2H2, GTF2H3, GTF2H5, GTF3C6, GTPBP2, GYG1, H1-0, H3-3B, HACL1, HADHB, HAPSTR1, HARBI1, HARS1, HAS3, HAX1, HCAR3, HDDC2, HDLBP, HEATR3, HEATR5B, HERPUD1, HES1, HEXIM1, HIBADH, HID1, HIKESHI, HINT1, HINT2, HIVEP2, HK2, HKDC1, HLA-A, HLA-C, HLCS, HM13, HMBOX1, HMCES, HMGB2, HMGN1, HNRNPA2B1, HNRNPA3, HNRNPAB, HNRNPD, HNRNPH3, HNRNPU, HOMER2, HOOK1, HOXD1, HS2ST1, HS6ST1, HSD17B4, HSP90B1, HSPA13, HSPA1B, HSPA8, HSPA9, HTRA2, HYOU1, IARS1, IARS2, IBTK, IDE, IDH1, IDH3A, IER3, IER3IP1, IFRD1, IFT43, IFT52, IGF2R, IGFBP1, IL11, IL23A, ILF2, IMP4, IMPA1, IMPDH2, INPP1, INPP5E, INTS10, INTS12, INTS14, INTS8, IPMK, IPO7, IPPK, IQCB1, IRAK2, ISCA1, ISCA2, ISCU, ISG20, ISG20L2, ISL2, ISOC1, ISOC2, ITGA2, ITGA6, ITGAV, ITGAX, ITIH2, ITPR1, ITPRID2, JAG1, JKAMP, JOSD1, JTB, JUN, JUNB, KANSL2, KATNB1, KCMF1, KCNG3, KCNK13, KCNMB3, KCTD13, KCTD15, KCTD20, KCTD5, KDELR2, KDM1B, KDM3A, KDM5C, KDM6B, KGD4, KHDC4, KIAA0930, KIAA1191, KIF3A, KIF3B, KIF3C, KIF5A, KIFC3, KLF10, KLF13, KLF16, KLF6, KLHDC7B, KLHL15, KLHL2, KLHL23, KLHL5, KLHL7, KRAS, KRCC1, KRR1, KRT10, KRT18, KRT23, KRT8, KSR1, KTI12, KYNU, L1CAM, L3HYPDH, LAMB2, LAMTOR3, LARP1, LARP1B, LARP4B, LARP6, LARS1, LATS1, LCN2, LDLRAD3, LEO1, LETM2, LGALS1, LGALS3, LHFPL2, LIAT1, LIF, LIG4, LIMK1, LIN7C, LIX1L, LMAN1, LMAN2, LMLN, LMO4, LMTK2, LONP1, LONRF1, LOX, LOXL4, LPCAT4, LPGAT1, LRFN4, LRIG2, LRP10, LRPPRC, LRRC37B, LRRC41, LRRC49, LRRC59, LRRFIP2, LSM1, LSM10, LSM14A, LSM5, LTA4H, LTAP1, LTV1, LURAP1L, LYPLA1, LYSMD2, LYSMD3, LZTFL1, LZTS2, LZTS3, MACIR, MAD2L1BP, MAFF, MAFG, MAFK, MAGEF1, MAGOH, MAGT1, MAK16, MAL2, MAN1A1, MAN1A2, MANF, MAP1B, MAP1LC3B, MAP1LC3B2, MAP2K1, MAP4, MAPK13, MAPK6, MAPK7, MAPK8, MAPK9, MAPKAP1, MAPKAPK5, MAPRE1, MARCHF5, MARCHF9, MARCKS, MARF1, MARS2, MAT2B, MAX, MAZ, MB21D2, MBD1, MBTPS2, MCAM, MCFD2, MCM3AP, MCMBP, MCUR1, MDH2, ME2, MEAF6, MED10, MEF2D, MEI1, MEST, METRNL, METTL17, METTL22, METTL2A, METTL5, METTL8, METTL9, MFAP3, MFN1, MFSD1, MFSD12, MFSD6, MGAT2, MGST1, MGST3, MIA3, MICAL2, MICALL1, MICU2, MIDN, MIF, MIF4GD, MIS12, MISO1, MIX23, MKNK2, MKRN1, MKRN2, MLX, MMADHC, MMD, MNX1, MOB1A, MOB1B, MOB4, MOCOS, MON2, MORC2, MORC4, MORF4L2, MORN2, MOSMO, MOSPD1, MOSPD2, MPV17L2, MPZL1, MRFAP1, MRPL18, MRPL19, MRPL3, MRPL32, MRPL33, MRPL34, MRPL36, MRPL39, MRPL42, MRPL44, MRPL45, MRPL47, MRPL50, MRPL52, MRPL54, MRPL58, MRPL9, MRPS14, MRPS22, MRPS23, MRPS35, MRRF, MSS51, MST1, MSTO1, MSX1, MT-CO1, MTA1, MTCL1, MTDH, MTFMT, MTFR1, MTHFD1L, MTHFD2, MTMR3, MTMR4, MTMR6, MTURN, MTX2, MUS81, MX2, MXD1, MXI1, MYADM, MYC, MYDGF, MYH4, MYL12A, MYL12B, MYO10, MYOM3, MZT1, N4BP2, NAA10, NAA20, NAALAD2, NAB2, NABP1, NANOS1, NANS, NAP1L1, NARS1, NAV2, NBPF1, NCF2, NCKAP1, NCOA1, NCOA5, NCSTN, NDEL1, NDFIP2, NDUFA1, NDUFA12, NDUFAF2, NDUFB3, NDUFB5, NDUFC1, NDUFS4, NDUFV3, NECAP1, NECAP2, NEK7, NFATC3, NFE2L1, NFE2L3, NFKBIB, NFU1, NFXL1, NIFK, NIP7, NIPA1, NIPA2, NIPSNAP2, NIPSNAP3A, NKAP, NKAPD1, NME7, NOC2L, NOL6, NOL7, NOLC1, NOP10, NOP16, NOP2, NOTUM, NPIPA1, NPM1, NPM3, NQO1, NR0B2, NRAS, NSMAF, NSMCE3, NSUN2, NT5C3A, NT5DC2, NT5E, NUBP1, NUCB1, NUCB2, NUDCD2, NUDT15, NUDT21, NUFIP2, NUMB, NUP205, NUP37, NUP54, NUP98, NUS1, OAT, OAZ1, ODC1, OGT, OPTN, ORAI2, ORM1, ORMDL1, OS9, OSBP, OSCAR, OSGIN2, OSMR, OST4, OSTC, OSTF1, OTUD1, OTUD6B, OXA1L, P2RX1, P4HB, PA2G4, PABPC1, PABPC1L, PAFAH1B2, PAICS, PAIP1, PAIP2, PAPOLA, PAQR3, PARL, PARVA, PATL1, PAX6, PBX2, PCBD2, PCCB, PCF11, PCID2, PCIF1, PCK2, PCNP, PCNX3, PCNX4, PDCD2, PDCD2L, PDCD5, PDCD6, PDCD6IP, PDCL3, PDE4D, PDGFA, PDHB, PDHX, PDIA3, PDIA4, PDIA5, PDIA6, PDIK1L, PDK1, PDLIM3, PDLIM5, PDLIM7, PECR, PEF1, PEX13, PEX5, PFDN2, PFDN4, PFN1, PFN2, PGAM5, PHC1, PHC2, PHF10, PHF13, PHF2, PHF8, PHLDA1, PHLDA2, PI4K2A, PIAS3, PIGA, PIGB, PIGL, PIGP, PIGW, PIK3CB, PIM1, PIM2, PIM3, PIP4K2B, PIP4K2C, PISD, PITPNA, PJA2, PKD2, PKD2L1, PLA2G12A, PLCB1, PLCD3, PLD6, PLEK2, PLEKHA2, PLEKHA3, PLEKHH2, PLEKHO1, PLK2, PLK3, PLPP5, PLPP6, PLXNA3, PM20D2, PNMA1, PNO1, PNP, PNPO, PNPT1, PNRC1, POC1B, POGLUT3, POLG2, POLI, POLR1C, POLR1D, POLR1H, POLR2B, POLR2D, POLR2K, POLR2M, POLR3F, POLR3G, POTEF, PPA1, PPA2, PPARD, PPARG, PPARGC1B, PPFIBP1, PPIB, PPID, PPIF, PPIL1, PPM1H, PPP1CB, PPP1R11, PPP1R14B, PPP1R15A, PPP1R35, PPP2CB, PPP2R1A, PPP3CA, PPP3CC, PPP4C, PPRC1, PPTC7, PRAG1, PRCC, PRDX3, PRDX4, PRDX5, PRDX6, PREB, PRELID3B, PREPL, PRKAA1, PRKAB2, PRKAR1A, PRKCI, PRKRA, PRMT3, PRMT5, PRNP, PROSER1, PRPF18, PRPH, PRPSAP1, PRPSAP2, PRRC1, PRSS8, PRXL2C, PSAP, PSAT1, PSMA1, PSMA3, PSMA5, PSMB2, PSMB3, PSMC2, PSMD10, PSMD11, PSMD14, PSMD6, PSME3, PSMF1, PSMG2, PSTK, PTGR1, PTP4A1, PTP4A2, PTPDC1, PTPN3, PTPN9, PTPRH, PTS, PURB, PUS7, PVR, PWP1, PWWP2A, PXDC1, PYCR1, PYCR2, PYGB, PYURF, QNG1, QPCTL, RAB10, RAB11A, RAB18, RAB1A, RAB20, RAB21, RAB22A, RAB27A, RAB28, RAB30, RAB5A, RAB5B, RAB6A, RAB8B, RABAC1, RABGGTB, RAC1, RACK1, RAD17, RAD23B, RAF1, RALA, RAMAC, RAN, RANBP10, RANBP9, RAP1GAP2, RAP2A, RAP2B, RAP2C, RAPH1, RARA, RASD1, RASGRF2, RASSF3, RB1, RBKS, RBM24, RBM3, RBM42, RBM47, RBM7, RBMS1, RBPMS, RCC1, RCC2, RCL1, RCN1, RCOR2, RDH10, REEP5, RELB, RER1, REXO2, RFK, RFT1, RFX7, RGL1, RGMB, RGP1, RHBDD1, RHEB, RHOA, RHOB, RHOBTB3, RHOQ, RIDA, RINL, RIOK3, RIPK1, RIPK2, RLIG1, RMC1, RMND1, RMND5A, RMP64, RNASEH2B, RNF11, RNF114, RNF128, RNF13, RNF130, RNF138, RNF14, RNF141, RNF146, RNF185, RNF187, RNF41, RNF44, RNF5, RNFT1, RNH1, RNPS1, ROBO1, RPAIN, RPE, RPF2, RPL10, RPL10A, RPL11, RPL12, RPL13, RPL13A, RPL14, RPL15, RPL18A, RPL19, RPL21, RPL22, RPL22L1, RPL23, RPL23A, RPL24, RPL26, RPL26L1, RPL27, RPL28, RPL29, RPL3, RPL30, RPL31, RPL32, RPL34, RPL35A, RPL36, RPL36AL, RPL37, RPL38, RPL4, RPL5, RPL6, RPL7L1, RPL9, RPLP0, RPLP2, RPN1, RPS12, RPS13, RPS15A, RPS16, RPS17, RPS18, RPS19, RPS2, RPS21, RPS23, RPS25, RPS26, RPS29, RPS3A, RPS6, RPS6KL1, RPS7, RPS8, RPSA, RRAS, RRAS2, RRN3, RRP15, RRP9, RSL1D1, RSL24D1, RSRP1, RSU1, RTRAF, RUSF1, RUVBL1, RWDD1, RWDD2A, RWDD4, RXYLT1, RYK, S100A11, S100A6, S100P, SAFB, SAMD1, SAMD4B, SAMD5, SAR1B, SARAF, SAT1, SBDS, SCFD1, SCRN1, SCYL1, SDC4, SDCBP, SDE2, SDF2L1, SDF4, SDHB, SDHD, SEC11A, SEC11C, SEC13, SEC14L1, SEC23A, SEC23B, SEC24C, SEC24D, SEC61A1, SEC61B, SEC61G, SEC62, SEC63, SEH1L, SEL1L, SELENOI, SELENOK, SELENOM, SELENOP, SELENOS, SENP2, SENP6, SENP8, SEPHS1, SEPHS2, SERF2, SERINC1, SERINC3, SERP1, SERPINB8, SERPINC1, SERPINE1, SERPINE2, SERPINH1, SERTAD1, SET, SETD3, SETD6, SETX, SF1, SF3A3, SF3B4, SF3B6, SGCB, SGCE, SGK3, SGMS2, SGPP1, SGTB, SH3BGRL3, SH3BP4, SH3GLB1, SH3KBP1, SH3RF1, SH3TC1, SHANK3, SHMT2, SHOC2, SIK1, SIL1, SIPA1L1, SKIC3, SKIC8, SLC10A3, SLC10A7, SLC16A5, SLC17A2, SLC17A5, SLC17A9, SLC18B1, SLC19A2, SLC1A5, SLC20A1, SLC20A2, SLC22A31, SLC25A16, SLC25A22, SLC25A27, SLC25A30, SLC25A36, SLC25A38, SLC25A44, SLC25A46, SLC25A5, SLC25A51, SLC2A1, SLC2A10, SLC30A5, SLC30A7, SLC31A1, SLC33A1, SLC35A2, SLC35A5, SLC35B1, SLC35C1, SLC35D2, SLC35F5, SLC35F6, SLC36A1, SLC38A1, SLC38A9, SLC39A14, SLC39A6, SLC3A2, SLC41A2, SLC43A2, SLC44A1, SLC49A4, SLC4A11, SLC4A2, SLC67A2, SLC6A6, SLC6A9, SLC71A1, SLC71A2, SLC7A1, SLC7A11, SLC7A2, SLC7A9, SLC9A1, SLC9D1, SLTM, SMARCAL1, SMIM11, SMIM13, SMIM14, SMIM15, SMIM20, SMIM26, SMIM30, SMOX, SMURF2, SNRPA1, SNRPB2, SNRPF, SNTB1, SNU13, SNX24, SNX9, SOCS2, SOCS4, SOCS6, SOD2, SORL1, SOWAHC, SOX18, SOX4, SP5, SPATA2, SPCS1, SPCS2, SPCS3, SPIN3, SPINDOC, SPINK1, SPIRE1, SPOCK2, SPP1, SPRED2, SPRY4, SPRYD7, SPSB1, SPTAN1, SPTBN1, SQSTM1, SREK1IP1, SRF, SRM, SRP19, SRP54, SRP72, SRP9, SRPRA, SRPRB, SRSF1, SRSF9, SSBP1, SSH1, SSR1, SSR2, SSR3, SSR4, ST6GALNAC4, STAM2, STAMBP, STARD3NL, STARD5, STEAP1, STEAP2, STEAP3, STK10, STK17A, STK24, STK39, STK40, STOML2, STRAP, STRN, STT3A, STT3B, STX16, STX3, STX6, STX7, STXBP3, SUB1, SUCO, SUMO1, SUN1, SURF4, SURF6, SVBP, SYBU, SYF2, SYNE1, SYPL1, SYVN1, TAB2, TADA2B, TAF1, TAF12, TAF13, TAF1D, TAF4, TAF9, TAGLN, TANK, TAP2, TARS1, TARS2, TATDN3, TAX1BP1, TBC1D14, TBC1D30, TBCA, TBCB, TBCCD1, TBKBP1, TBL2, TBPL1, TCEA1, TCEAL4, TCF20, TCIM, TCP1, TCP11L2, TDP2, TDRD7, TEAD3, TES, TESK1, TFB2M, TFG, TGFBR1, TGIF2, THAP11, THAP4, THAP5, THBS2, THOC3, THOC6, THOC7, TIAL1, TICAM1, TIGAR, TIMM17A, TIMM50, TIMM9, TIMMDC1, TIPRL, TJP1, TLK2, TLN1, TLNRD1, TM4SF19, TM4SF5, TM9SF2, TM9SF3, TMBIM6, TMCO1, TMED10, TMED2, TMED5, TMED7, TMED9, TMEM106B, TMEM123, TMEM126A, TMEM128, TMEM14B, TMEM150A, TMEM167A, TMEM170A, TMEM182, TMEM184A, TMEM185B, TMEM216, TMEM230, TMEM242, TMEM243, TMEM267, TMEM268, TMEM33, TMEM39A, TMEM41B, TMEM43, TMEM50A, TMEM50B, TMEM59, TMEM63B, TMEM64, TMEM69, TMEM87A, TMEM87B, TMEM9, TMSB10, TMTC2, TMX3, TMX4, TNFRSF10B, TNFRSF10D, TNFRSF12A, TNFSF4, TNRC6C, TOM1L1, TOMM20, TOMM40, TOMM40L, TOP1, TOP2B, TP53, TP53INP2, TPD52, TPMT, TPT1, TRAF3, TRAF4, TRAFD1, TRAM1, TRAM2, TRAPPC11, TRAPPC12, TRAPPC8, TRIB1, TRIB3, TRIM35, TRIM36, TRIM5, TRIP10, TRIP4, TRIQK, TRIT1, TRMT112, TRMT6, TRNP1, TRPM6, TRPT1, TRPV2, TRRAP, TRUB1, TRUB2, TSC22D4, TSEN15, TSFM, TSG101, TSLIG1, TSLIG3B, TSN, TSNAX, TSPAN1, TSPAN13, TSPAN14, TSPYL2, TSR1, TTC14, TTC17, TTC27, TTC8, TUBA1A, TUBB2B, TUBB6, TUBE1, TULP3, TXN, TXNDC11, TXNDC15, TXNDC9, TXNIP, TXNRD1, TYMP, U2AF1, UAP1, UBA5, UBALD1, UBALD2, UBAP1L, UBE2A, UBE2B, UBE2C, UBE2D1, UBE2D2, UBE2E1, UBE2G1, UBE2J1, UBE2M, UBE2Q1, UBE2Q2, UBE2T, UBE3A, UBFD1, UBL3, UBR1, UBXN1, UBXN4, UCHL3, UCK2, UCKL1, UCP2, UFM1, UFSP2, UGDH, UGGT1, UGGT2, UIMC1, UNC50, UPF3A, UPP1, UQCC4, URI1, USB1, USO1, USP19, USP25, USP38, USP43, UTP11, UTP15, UTP4, UTP6, VAMP2, VAPA, VASP, VBP1, VCAN, VCP, VCPIP1, VEGFA, VKORC1L1, VLDLR, VPS26A, VPS37A, VPS72, WARS1, WDFY1, WDPCP, WDR19, WDR26, WDR35, WDR41, WDR45, WDR74, WDR75, WDR89, WIPI1, WIZ, WRNIP1, XIAP, XPNPEP1, XPO5, XPOT, XTBD1, YARS1, YBX3, YDJC, YES1, YIF1B, YIPF4, YIPF5, YIPF6, YKT6, YME1L1, YPEL5, YRDC, YWHAE, YWHAG, YWHAZ, ZBTB10, ZBTB2, ZBTB6, ZBTB7A, ZBTB8A, ZC3H7B, ZCCHC7, ZDHHC13, ZDHHC5, ZDHHC8, ZFAND1, ZFAND2A, ZFAND3, ZFAND5, ZFHX2, ZFP36, ZFP64, ZFPL1, ZIC5, ZMYM6, ZNF121, ZNF140, ZNF146, ZNF165, ZNF202, ZNF227, ZNF251, ZNF277, ZNF350, ZNF395, ZNF436, ZNF558, ZNF561, ZNF626, ZNF639, ZNF641, ZNF646, ZNF655, ZNF664, ZNF706, ZNF710, ZNF746, ZNF75D, ZNF770, ZNF853, ZNG1E, ZNHIT3, ZNHIT6, ZNRD2, ZNRF2, ZPR1, ZSCAN21, ZSCAN25, ZSCAN29, ZSCAN32, ZYX
